Source: Rummagene, which extracts columns of genes from supplementary tables. Genes are given as human symbols even where the study used another organism, and not in the table's order.

Genes (21): CCL11, CCL2, CCL5, CSF1, CSF2, CXCL2, CXCL8, CXCL9, IL10, IL13, IL15, IL17A, IL2, IL3, IL4, IL5, IL6, IL7, IL9, LIF, VEGFA
Column: fcimb-09-00066.nxml--Unnamed_0
Caption: colon tissues in response to colitis and the different Arg diets. As shown in **Table 2**  Concentration of cytokines and chemokines in the colonaG-CSFGMCSFMCSFIL-1αIL-1βIL-2IL-3IL-4IL-5IL-6IL-7IL-9IL-10IL-12p40IL-12p70IL-13IL-15IL-17LIXLIFCXCL9CXCL8CCL2MIP-1αMIP-1βCXCL2CCL5VEGFIP10IFN-γTNF-αCCL11

Paper: PMC6443829
